Paper: PMC12514243
Gene lists read by software from the paper's tables and supplementary files (Rummagene). Names were converted to human gene symbols, whatever the organism studied; row order is not kept.

Column: 41525_2025_Article_520.nxml-Table_5-Genes
Genes (9): MAGI1 MEIS1 CDH13 BNC2 LBX1 ADGRG6 AJAP1 PAX1 BCL2

Column: 41525_2025_520_MOESM2_ESM.xlsx-Supplementary_Data_1-Unnamed_4
Genes (2121): FCSK TEKT3 ZNF609 SAA1 OPTN PHYKPL GCN1 CPA5 CIC SEC13 NFE2L1 PHTF1 IMMP1L POTEF PDAP1 HACL1 TECTB DCTPP1 QNG1 TBC1D17 MCTP2 PRSS54 LMAN2L ZFHX3 PSG1 GBF1 CKMT2 NCAPD3 SGSM3 HTR1D MED23 SNUPN DARS2 ZNF208 MASP2 CYB5D1 VWA7 SNX31 POLR2B ZNF490 BCAS2 FRYL TBC1D10B PAK1IP1 ARMC3 GCM2 ERCC6L2 ENTPD4 ATOH7 MYH6 RAP1GAP2 MRPL3 POLE HFM1 MYO1C SHROOM2 MMADHC SPATC1L FOXO3 GTPBP1 NR4A2 DYRK1B P2RY4 ZSCAN9 IRAK4 TLR10 CNGA2 ARID1B AARS2 DUS1L TMBIM4 RNF103 DNAH14 TDRD6 PRSS58 ANXA11 PKP4 GIPR GASK1B PPP6R2 TMEM64 OLFM3 OSBP2 SMPD1 PCDH17 MICAL2 NSUN3 RGL3 SELENBP1 YDJC RPP25 ALKBH5 PHF1 ACAT1 DLG1 HNRNPR SPTBN4 CUEDC1 PACC1 FYB2 HSDL2 PKD2L1 GRHPR MYH7B OSBPL1A NOS3 ITPR1 MYO15A STOML1 ST8SIA5 WNK1 LILRA1 GRM8 PCNX1 DLC1 COMTD1 ACTN2 TKTL2 CHPF VPS35L MYO1A ZFYVE26 KIAA0930 MFSD11 RRP7A RAB11FIP1 DAB2IP PRKCQ HSFX2 TFCP2 ZNF283 ASTN1 OR5T2 FBN3 GNS ZDHHC23 MAP7D1 MED16 MAP4K5 FHIP1B VWA8 ZNF425 KCTD20 PTPN14 PAPOLG ZNF169 PRTG ARSG ABLIM1 UPB1 ATCAY MAPK1 CYP3A43 TINAG AADAT DYNC2H1 KIAA1217 FARP1 FNDC3B WNT8B GLB1 ECE1 HS1BP3 TENT5B TSGA13 SUCO KCTD1 DNAJC1 PKD1 CLDN14 ABCF3 FBN2 CLPX RCC1L IRX6 LIM2 SMAD9 CSF2RB C1QTNF9 PGM2L1 TTLL9 SSTR1 IL17REL MCM2 KY MYH7 FAM227A GLI2 NEK10 BCL9L KIF18B ALDH3B1 ADPRHL1 GPR45 MYH4 MED10 DHX16 UNC5C ADGRF1 SPTBN1 DIXDC1 RPE65 OTUD6B RNF207 KIF2B ACO2 NXPE3 CAV1 CSMD3 ADAM8 MTNAP1 EXOC3 SAMD4A MECR GLB1L2 NPRL2 NKX2-4 HGH1 NOL11 IRS4 TADA1 EPAS1 CACNA1H MYCBP2 BET1L ABCA4 CDK13 ARK2N ACTN1 TTC28 ACE PKHD1 ROR2 ECT2L GIGYF2 IL22RA1 OGFOD2 ZFAND2A AMDHD2 GPANK1 DACH1 WDR11 ATOH1 STING1 AUTS2 LRPPRC DNAH3 MEIG1 ATAD2B OTOG EEF2 HSPA6 EDC4 EGR1 NSF MOCOS UHMK1 ADRA1A PGRMC2 EIF2A LITAF FN3KRP SYNDIG1 KBTBD12 TENM4 RIC8A ZNF586 NAALADL1 SERPINH1 ACCS ABCB10 KRT36 CIMIP2A SORD ADAMTS8 PCDHA10 FAM13C CDC25B NRCAM TBC1D4 SLC22A2 MAPK7 ZER1 IKBIP FAM32A FRMPD2 ADD1 MRPL12 HYDIN P3H2 CAMSAP3 ADCY5 HYCC2 MVD GPATCH8 CPD NEK9 GALC SLC26A4 KLHL26 TRMT13 ZNF714 TTC39B SEL1L MMP1 TTYH3 CARMIL3 VPS45 ANGEL2 TLN1 CDHR1 FLCN ELL RASGRF2 BLACAT1 SCARF1 TULP4 SLC12A6 TUBA3E TMPRSS7 MYO5C MED12L ATP8A2 PITX3 PKN1 UBC FERMT1 BICDL2 SYNE2 PIR DMRT3 CDKN1B DNMT3A SLFN12L MYBPC3 SNX32 SAP30BP RBFOX1 ALKBH8 AKAP13 CCDC178 PCNX3 DHX58 SLC25A35 PRRG3 RALGAPA2 TTC27 KLK13 PCDH15 TBR1 NRXN3 NBPF26 CCT4 SEC14L1 CUBN NOTCH1 PRIM2 PALB2 PCSK7 CLSTN3 C2orf76 EFCAB8 PIGV TMEM68 CAPN5 PUS7L PKM STRIP2 DOT1L FZR1 ANAPC5 DNAAF4 CPLX3 MOK MTG2 PMS2 VWA1 PEPD DLEC1 HELZ2 SHROOM3 LRRC75B POTEJ OR10A4 NAV1 TMEM192 ENOSF1 TSKU EIF2B1 ARHGEF5 ADAMTSL4 TUBGCP5 COL5A2 DCHS1 NCOR1 TICRR SDK2 CRPPA NOTCH3 ATP1A3 DYNLT5 TFG USP36 GPN2 POPDC2 SI POLG FOXR2 TBX2 MACROD1 SEMA5A ACSM1 ABCA10 ZSCAN12 CC2D2B DIPK2B SCFD2 BRPF3 SSUH2 ARHGAP23 ENPP3 ANKIB1 TLL2 SULF1 NPHP4 ZSCAN1 NPAT ARHGEF15 ENDOD1 TBXA2R ROS1 CAPN12 SETBP1 GPLD1 PRL TXNRD2 ABL2 TRPM2 RAG2 ABCA13 AGTR2 EHBP1L1 RCBTB1 R3HCC1 FKBP6 MTHFD1 PHF20L1 CHAT AMOTL2 LAMC1 GABRP KDM5B ATP9B VIM ANO5 DDX43 TBL3 HIF1A TELO2 SLC4A9 SYNM KRT15 PDE6B MCTP1 FGL1 ZIC2 MGA TRIQK KIF26B IMPDH2 FLT3 TMEM63A PIGH PGBD1 TMED3 ABCC9 CLDN20 TCAF2 H4C7 ABR NEK6 POTEE SLC8B1 CUL7 FREM1 PLEKHO2 SDR42E2 ALOX12 CRYBG2 AKR1B1 POSTN PLEKHA7 BAZ2B ZNF600 ITIH5 CYP2D6 GATA5 DAPK1 LAMC3 HERC2 ABCF1 NT5C1A ADH7 ITPR3 CCDC110 GOLGA4 ETFA LAMA2 CHD4 RPS6KC1 EMSY CLCN2 MUC4 ZNF544 KDR AFG3L2 POMGNT1 CFAP299 OR13C4 STAG1 LCA5 DUOX2 B4GALT7 UGT2B7 CHD9 BTBD16 HSPA12A ARHGAP26 CRISP2 SLC12A3 TRMT9B CREBBP TNPO3 S1PR3 SLC6A19 MGAT5 OLFML2A MBTPS1 SLC35D1 RIMBP3B RPH3A PDPR MPDZ NCKIPSD LRRC39 CALHM1 EHD1 LPXN CDKL2 PTPA IQSEC3 ZNF200 EPHA8 SULT1E1 ZNF415 ALG2 UQCRQ IFT54 ANKS3 GPR82 SLC26A9 P2RX6 LAMTOR5 BTAF1 B3GALT5 TMEM191C PBX2 HOXD3 PDCD4 GPR21 GNAI1 ADA CERK PCDHGA5 KCNJ1 MST1 ZNF764 FAABTP TMC1 ATP13A1 PCLO SCN11A PCSK5 TFPT MMUT WDR87 GRHL1 DDX55 THOC6 CYP11A1 OR56B2 TTC34 KCTD15 EPM2A SLC37A3 PFKFB1 ZNF438 GTPBP10 CAPN3 PHPT1 MYBBP1A GSN GOSR2 MSRB1 UQCRFS1 LHX2 ATP2C2 PKDCC DEPDC4 DDHD2 GSX1 ECHS1 ZNF692 COX18 TYW5 REXO1 PIEZO1 WLS CEP170B TARBP1 GATA4 NFKBIZ ALG5 KRT4 SETD4 SHOX2 ZNF280A SPDYE3 RAPGEF1 CCT6B LTBP4 HSF1 KCNB2 FBLIM1 OR56B4 OBSL1 PCID2 CD36 ZNF638 ATP2B1 APOM TECR MEGF6 HSPA12B CLTC VPS13D AGAP5 GIMAP5 ACTL7B FRZB DNAH17 FAM120C CRTAP TG FANCA NID2 ACOT8 MCM5 POLRMT ACAD8 LRRK1 STEAP4 ODAD3 ADGRB3 FAT2 PSMB2 MEP1A ANGPTL4 NWD1 NEK3 DNAH7 SPTA1 PLXNA4 PRDM11 EVPL DHCR24 PPFIBP2 CLSTN2 ITIH3 TRMT1 NUP210 PDZD7 FOXN1 LAMA5 MAP3K4 SWI5 IPO11 SULT2A1 DNAJB9 DPYSL5 KCNN2 KLF8 NOS1AP GALK1 ATP10A MYO5A TRIO TPP1 ROCK2 VPS13C COL8A2 DEAF1 PLBD1 PPEF2 MTCL1 TSHR FAM149B1 NUCLEOLIN GNAS RPGRIP1L DCPS RASSF10 MX1 GPAA1 EPCAM OAZ1 COG1 OR2J2 SLC10A5 SACS ULBP3 HRNR CHSY1 VLDLR ZP4 EPHA5 HDAC7 SNAI3 MAP3K9 LOXL2 TSPEAR ZNF84 MYO3A ANXA13 KRT71 NSMCE2 MOCS1 HERC1 TP53I3 SLC45A1 DOP1B NIPSNAP3B CHD1L MUC5B RFK EEF2K HOXC5 CAD UTRN USP13 HACE1 PHETA2 FASN TCAIM SAMM50 PROM1 SH2D6 CELSR1 TYR DLG5 AKR7A3 LRRC45 PPIF TMEM25 ANKLE1 OR2A25 EYS DHH G2E3 NALCN SLC22A8 NCCRP1 KRT24 NUBP1 YTHDC2 AQP8 SIAH3 KIF6 SMAD1 RDH16 CASP6 IQGAP3 ADA2 ST7L PLEKHB1 FAH RINL CDH20 RASA4 ROBO4 RASSF4 HECTD1 AHRR CEP170 MICU3 GTF2H4 SDR9C7 MACROD2 MMP17 PLCG2 NUP155 ZGRF1 CYP4A11 PC SMARCA4 ORC3 SCRT2 DIS3L CLCF1 TLE2 PDLIM5 TRIM72 ABCD4 PTPRA DMTF1 SF3B1 INTS8 TMEM131L TLE6 TMEM184B HBG2 SLC22A13 FAT4 HUS1 OR5AK2 RSPO1 USP1 TMEM94 UBR4 LMTK1 IGFN1 AP1G1 CYP4F12 FBXL14 TMEM245 FGFRL1 EMP2 CRISPLD2 H4C13 FUBP1 AASS CACNA1I ECPAS DRAP1 SCAP DSCAML1 RBFA KLHL40 SERPINI1 PAX5 ZNF285 ARHGAP19 MUC16 TSPAN2 NR1D1 LANCL2 ZNF585B UTP4 WWC3 MAPK8IP2 RASA4B ALDH3A1 LRRTM1 FOXP2 CAPN14 PIAS2 ENPEP DERA CAT RAPGEF4 CRYGN BMP2K GRAP AKAP8L COL24A1 SDCCAG8 MYO10 SPTLC1 SERPINA3 COL6A3 RITA1 KCNG2 MELTF BAIAP2 ORMDL1 LAMB1 CC2D1A ADCY4 TSPAN4 TP53I11 TAAR9 OR51B4 CHD7 SLC22A11 TLL1 FRMD8 COPG1 AKR1C1 TOX2 P3H3 ANO9 GZMA DNAH10 PBX4 NUDT14 GUSB SIAE OCA2 SNX25 PCDHGA6 UNG KRTAP2-1 EPN3 PRSS27 TWF1 HEG1 RAB34 PAFAH1B1 REEP6 ARVCF TTLL6 ENO3 B3GALT1 CORO2A DOK7 FOXD3 PPA2 CDH24 BDH2 UBE2L6 ABCC10 AWAT1 BBS12 LRP2 SPEF2 FOXJ3 NPHS1 ZBTB10 OR2Z1 CNGB1 AGFG2 HYAL2 COL28A1 PSEN2 LMX1A OR10R2 TIMP2 FAM47E GCDH CCDC146 TTYH2 METTL1 TRAP1 GLYR1 SLC18A2 PAPLN ATP8B2 SCX LIMD1 GPRC5B ENTPD2 FEM1A ADGRE3 ECH1 OS9 DPP6 GSTK1 EP400 PILRA KCNJ10 RANBP17 PPP1R12B CLDN7 ZNF674 CAMLG TNR KRT13 SVIL TESC CLCA4 PLA2G2A CD276 SYCP1 DDX25 PRSS16 HEXB PCDHGA2 FERMT2 VXN ZNF677 MEGF8 WDPCP MSR1 SYT15B BIN3 USP48 SIPA1L2 NRAP MIPEP SGCZ CCDC62 TAS2R10 TTR PPP1R3E CORIN ASAH2 WASHC5 P4HA2 RET OR8K5 CDC42EP4 ABHD1 BCAT1 MYOM3 LYST ITGA4 NHP2 WDR55 SPIRE2 HSPA1L EGFLAM A2M IVNS1ABP NUP160 TANC1 TUBB6 MTHFD2L RPL18 KIF21B TRPC7 USP19 UNC13B ZNF233 LRP8 OSBPL2 PFKL PRIMPOL NAA40 EPB41L4A GFM1 FKBP9 RHPN2 ZFHX4 CDCP2 ARPC1B XPO5 SERPINB7 RYR1 ITGB6 DNAAF2 MTFP1 SPRED2 NIPBL JAK3 C4orf50 DEPDC7 TRPS1 ELF5 MYH15 MMP19 C2CD3 SCRIB SPAG16 POLR2J2 SOX30 EPHX1 CYFIP1 ATF7IP2 FBXO42 CSH2 VSTM5 TMPRSS15 NUP133 TLX2 TMEM132A CYP2C9 RTTN MYH2 RSPO4 ATXN3L TMEM134 SHISA3 SYTL2 ZNF354C FBXO9 P2RX7 CHRNA10 MYBPC1 KDM1A PKHD1L1 UBXN2B SLIT1 EBAG9 GDPD1 PCM1 ZNF66 LRRC8B POLR3C CTTNBP2 GPR52 NLRX1 CES2 TBX15 HECTD3 ANAPC2 TNKS SPON1 AHCY SHANK2 BMP8B DMRTA2 PTPRO MORC1 ACBD6 RFX6 NEK1 ADAMTSL1 SAP130 MCCC1 WDR54 EARS2 ENPP2 SLC35F4 KCNQ1 CYP2C19 DRD5 SMAD3 KAZALD1 RXFP2 CLIC6 TMCO1 FOCAD SLC7A10 ATP2B3 FBP2 DBN1 PLXDC2 AOC2 SP7 DPP7 C3AR1 CDH23 STAB2 ATM ZFYVE16 SEC24C OTOF FSIP2 ZNF790 SMC2 MBP GORASP2 PPP6R3 JAK1 URI1 DCHS2 CREB3L2 SMG1 KLF7 SDK1 MVK NPTXR GPD1 AMPD3 ERC1 WDFY3 TOGARAM1 RNF167 FGD1 BPIFB3 METTL21A SLC35G6 ASPA CDC42BPB PCDHGA10 RPS6KA3 PCDH11X RLIG1 SLC25A24 PLAGL2 CPT2 EGFR PARP3 EEFSEC IQUB SMARCAL1 PKN3 ABCA3 NDUFAF1 COL6A5 CSN1S1 NEUROD4 OSBPL5 OSBPL10 CP HSPG2 DLGAP4 RTEL1 THBS4 AVPR1A MED13L KRT26 ORC4 BARHL1 FLG FBLN1 FNIP2 PYROXD2 ADAM11 MAPRE1 NDUFV1 MINDY4 RIPK4 TMEM109 CNPY4 CASP9 PCSK4 TTN CEP192 SMIM45 RADIL CD274 CARNMT1 ALPK3 TCF12 FETUB FAM86B1 EIF2B2 MAPK12 GOLGA6D GADL1 FANCD2 WDR12 AOPEP SLX1A SLC35B2 SLCO1B1 SNAP23 CD9 STC2 CFAP61 EYA4 THADA ASB15 IGSF9B SLC9A3 TMIE ALMS1 ALS2CL MIGA2 FZD7 ACAD11 ARHGEF7 PPP1CA RIMBP3C BDKRB1 GATA3 SAE1 PTK2B NRXN1 GARIN1B ZMIZ1 TRIM36 CYP26A1 NBL1 NELL2 COL9A2 FUT7 SPAM1 CYYR1 PHB1 TRPM3 FUS ERRFI1 PTPRS LCP2 KCP SLC7A5 LIN37 DAP TMEM236 DNHD1 FAT1 AIFM3 PXDN DOCK10 PI4KA PANK1 ATP8B1 TAF6 BPTF METTL2B DDX10 DOCK9 CNTNAP1 M1AP RAD54B SMG8 CRYBA4 ORC6 LBR GOLPH3 NDUFA9 IST1 PPL NUP107 CRHR2 CPZ CACNA1E SPATA20 STK31 FOXK1 WWP2 TMPRSS9 FHL3 NMT2 GLT8D2 IGF1 APBA3 KCNJ16 ADGRD1 EPB41L2 TRPV3 A2ML1 RAP1GAP HNRNPUL1 SLC35F3 CNNM4 CEP131 LDLRAD3 ZNF789 NEMF CEP250 SCN1A GRK3 KIF27 PPP1R37 PTCD1 TCHH CHI3L1 MFN2 SCN1B SLC6A5 TKFC TOP3B MYCN BCHE MYO18A DENND4A ANAPC1 MRPS34 LLGL1 ADAMTS1 PLEKHA6 PLXNA3 TNS3 HABP2 RTN4RL1 DHX34 CDC7 PJVK SIPA1L3 NOMO2 TPM1 DDX47 BIN1 METTL18 MYOM2 RMND5B SLC30A5 LRCH3 SSNA1 MTHFS CYP4F2 ACR MALT1 SCUBE2 INSRR RPS6KA1 SCIMP MYLK2 MYH8 RAB3IP P2RX3 MYT1 KRTAP6-1 MED13 FAM111B KRT75 OBSCN NOL10 SOX3 NEURL4 ZNF845 SEMA3A SLK ZSWIM4 PRP4K LRRC55 ACADS MYO1F SYMPK GRM1 TMEM168 GMDS POGLUT2 FLNB MGAT5B ACTRT1 TOP2A GDF3 QDPR APOLD1 GPER1 SMG6 UNC13D CCDC89 ALDH3B2 SERPINF1 PTK7 TUB MRM2 PAH ARHGAP4 DTNBP1 ABCA12 ZNG1A HTRA3 ANAPC16 VPS13A OR4N4C GNPDA1 NDNF RTKN2 MSH3 CYP2A13 SBF1 IL33R AADAC EPB41L3 SLC25A13 TPSD1 SOHLH1 OR1E1 WDR25 GAA ATP13A2 SPDL1 CLDN6 MARK3 NEB OR1S1 NPPA MTSS2 SULT6B1 SLC6A18 PCNT C5AR1 GSE1 GSDME NAPRT HDHD2 SLCO3A1 CPLANE1 AGL EPPK1 CNTLN SPATA7 POLR2C DNAJC17 FPGT BLM NOP58 MCCC2 CLTCL1 CEP72 FFAR2 WDR43 SEC31B AFG2A ARMCX6 FGF2 BOC SEC14L6 MSRA KIF24 NDUFB3 COL5A1 RRBP1 SYNDIG1L TOR4A APCDD1 SLC12A4 SPSB2 NPTX1 DRD3 RIDA FAXDC2 RICTOR PRSS48 PDYN TEK KCNH6 CNTN5 NDUFS7 PCDHB2 CA14 PSMD9 TBX21 SGSM1 TNN LAMB2 WWOX MYO1E DAO UNC5A GK2 GANC UNC5B PTPDC1 CROT POFUT3 NCKAP1L NWD2 STXBP5L AREL1 NAV3 TARDBP CPNE3 GIPC2 SARDH SGSH TYRO3 APOF GPATCH1 NUP62 MGAM2 FLNC HINT3 SCARF2 HS6ST2 TAS1R2 ZFP28 DPYD OTP ZNF25 KRT34 SOX11 GAPVD1 RBM48 POLI PCDHGA3 BAALC EML6 EXTL3 SPTBN5 CLEC18C SCN7A SPATS2 CARS1 FOXD4L6 COL6A2 BRAT1 CLDN19 PRMT9 CEACAM16 GPAT3 KLHDC8A DEGS1 DOCK6 SERAC1 EIF2B4 SERHL2 KCNV2 ELL2 DIDO1 PTPRQ TRAPPC12 MYO5B RELCH RECQL4 ITGA9 TMEM120A GPR37 RELN MGAM CRYL1 SERPIND1 ADGRG7 GET1 STK24 IFIH1 NBPF11 AGTR1 TRAIP TOR3A PCDH9 AKR1C3 HMCN1 ZNF467 BCAR3 CSTF2 POU2F1 SETD5 CHTF18 FOXL1 PPHLN1 KIF15 HSBP1 RFTN1 KRT83 THNSL1 SOCS4 ZPLD1 FNDC7 KLKB1 DNTTIP1 ADAMTSL3 GAN CFAP65 KCTD12 ASMT ISYNA1 COG2 VPS33A NSUN4 DOCK4 ABCA5 TEAD4 PFKFB4 NFKB1 ATF3 DNAJC13 DAG1 SLC22A14 MFSD12 HSPA8 THOC2 HOOK1 CYBA TFF3 THSD7B COL4A1 PFN4 SULT1B1 TTLL5 ARSI PUM3 ABCB9 ZNF703 CFAP46 SBNO2 CCR9 SEMA6A ATP4A PELI2 ITIH2 TENM3 PLCXD2 SNX13 LACTBL1 LINGO1 ZNF785 RGS5 TLR4 ANKS6 ELAPOR2 AGRN MTMR9 FBN1 NECTIN1 RYR3 STXBP2 TSC2 KDM4E GMPPB LIPT2 EYA1 PTPRH NUTM2F HRH2 TMEM175 LIFR PSMD7 AUH PTPRB ABCB6 ARMC9 CSGALNACT1 NLN CNTNAP3B TMDD1 OVCA2 CACNG5 APPL2 COA3 GAPDH ZSCAN5C VPS13B SLC24A5 GCNT2 MACF1 PLA2G4F CYP7B1 RHNO1 ADAMTS6 UBXN6 STRC CD248 DPY19L4 R3HCC1L GYS1 SMO ADAM7 SORL1 AKR1C4 TP53BP2 SMAD5 WFS1 ME1 ADGRA3 SLC30A10 AGBL3 NSD2 ZNF276 NFASC TNIP1 HEATR1 SGCB IQCE ZCCHC7 THAP4 RPL13A RBM19 RIN3 RBSN FMO2 DFFA HEATR5A CEBPZ PRRC2B ADRB2 RPN2 DNAH1 CFTR VAT1 LAMA3 FANCI PLEKHG2 ABRAXAS1 RBM11 ARL11 MPZL2 COX15 IYD DNAH5 FDPS SEMA4B RIC1 DGKB ANKRD35 DFFB RUBCN SYT12 NEK8 ANAPC13 D2HGDH WDR18 FCGBP KNSTRN DPF3 BSCL2 COL1A2 NFYA KRT2 TNS4 NFKBIE SMC1B NTN1 MYOZ2 MORN2 PLA1A ACADM INPP1 B4GALT5 NAV2 KCNJ12 SLC25A23 SLC1A7 STK11IP TBXT SLC12A7 HPS3 TTLL13 USH2A BBS7 COL7A1 GART ZBTB41 IRF4 MYLK ZNF599 ARHGAP17 RDH13 WIPI1 C1QTNF12 CACNA1B PCDHA6 TONSL SMC4 CHD2 CLASP1 ZBED6 LHFPL5 GRIN3A FBH1 VPS4A NUDT6 ARHGAP42 ZNF142 COQ8A HHIPL1 TUBAL3 SUN3 ECHDC2 B4GALNT1 UNC80 THBS3 APOBEC3G MEGF11 RNF144A LRRFIP2 NUP93 DNAH2 SYCP2 KCNN3 ITGB4 BRME1 PLEKHH1 CWF19L1 TAMM41 OSCP1 PLEKHM2 UEVLD PCDHA5 ADAMTS3 PYGM PCF11 ATP7A GIPC3 AGR3 EPHA6 CDC16 PKD2L2 ASB9 NSUN6 PIGZ TRIM71 KIF14 AP1G2 SLC7A2 KCNA7 ACP3 AFAP1L1 SNX27 SCIN TAS1R1 ZDHHC16 IFT52 ZC3H13 ABCC11 ADSL RGP1 CFAP298 FBXL22 MRPL28 CHD3 GCAT BCAS3 SIX2 NBAS TREML1 COL11A2 SYNJ2 FAM13B CORO7 NEFM NR6A1 SOS1 DES VMA21 NLE1 IP6K2 SLC25A3 MKNK2 PLCE1 CERKL DLGAP1 UBN2 CYP2C18 PATJ DOCK7 FRMD4B SGSM2 APBB2 PRKAR1B CILP KLHL25 ACAA2 CA11 INTS1 SH3D19 CDC73 FAM120A KLHL41 ITPKA PEAR1 RNF224 DMGDH C6orf62 MRC2 ATN1 SGIP1 GALT SLC9A4 HMGCS2 FOS NLRC5 ADAMTS14 ANKRD31 PRELID3A VKORC1L1 PRKCA LONP2 CHD8 INTS11 MORN1 RAB3C FAM151B NOBOX MX2 TMED5 PRDM1 PLCZ1 SEMA3E LINGO4 CNTN4 TMOD3 POLR2A PITPNM3 TMPRSS3 CYFIP2 GUCY1A2 MRAP2 MTMR3 CREB3L3 CDAN1 HOXA4 THPO PIGS POLA1 RINT1 IBTK RREB1 RRH ATP10D FRAS1 TIMP1 GAMT B3GNT7 SVEP1 PNLIP SCUBE1 ITSN2 SNTG2 NDUFS1 PRC1 LAMA4 KLHL21 SHANK1 NYAP2 ICAM1 ANGPTL2 PAG1 ELOVL2 WDR59 NDRG1 L3MBTL4 KCNH2 NTRK3 CD109 WRNIP1 FLII MYO7A LENG8 OGFOD3 OTOGL TLN2 ZFR2 DNAH8 ANGPTL3 DYNC1H1 RDX PRR30 ST6GAL2 SPECC1 PEX1 IFT56 TFAP2E OPA1 SPEN VCAN GNPTG ZMYM4 PLEKHA5 WDR64 TEAD1 ENKD1 SMURF2 SLC5A2 OSBPL9 SEC22A SRRM2 SZT2 NR2F6 SLC2A12 MEGF10 NPIPA2 FGFR3 FMO3 AATF SLC39A14 SLC38A6 C8orf34 IVD ITPRIPL1 NF1 ITPR2 ATP7B ADAMTS16 TAPT1 HTT TLE3 STK38L SYNE1 ETV7 TPO PRAME BIRC6 ERCC6L A4GNT PGM2 ANO1 FOXC2 MS4A4A HEMK2 SIGLEC14 PIP4K2A STOX2 ADD2 ZNF268 CC2D1B SERGEF ADGRL1 FCHO1 SHANK3 NKX3-2 ARR3 PIWIL2 CFAP57 FAM186A GSG1L DNAH12 ZNF26 KRTAP2-4 TMEM174 RAD9B CTSB DHX29 CCDC121 GALNT8 SEC22B LAP3 MST1R PNPLA4 KDM4C DGAT2 MC4R PLEKHG5 ARID3B ANKZF1 SLC17A4 CDT1 CTSW KIF7 SLC38A8 FERRY3 TRIM24 ALG3 SIDT1 NBEA IL5RA ATP2A1 SLC15A3 OPN1SW TTI1 SETD9 CIDEC KCNA3 NGLY1 TGM2 SMYD2 BMP1 PSG5 TRIM46 FER1L6 CRY1 CNTRL ATP6V0A2 DAP3 THBS2

Column: 41525_2025_520_MOESM2_ESM.xlsx-Supplementary_Data_1-Unnamed_5
Genes (2088): OR13C4 SIDT1 GPATCH1 KIF7 PCDH17 USP13 OR56B4 PCSK7 CROT ANXA11 RFX6 AHRR RBFA PRSS54 PIAS2 CYFIP1 MYOM3 FAM32A TMEM192 NAV3 MTHFD1 MC4R INPP1 ACSM1 ITIH3 DNAH8 DNAH3 NFKB1 ATP13A1 ACAD8 ZSCAN9 ADAM8 RFTN1 ODAD3 EGFR ZNF585B ZFHX3 MYO15A AUH COL1A2 MEGF8 ABCC11 NOP58 RPL13A CDKL2 EPHX1 AVPR1A SYTL2 PILRA KIF27 CIC GIGYF2 CDC16 PIGH POLRMT CYP7B1 DOK7 CD36 DPF3 MYH7B HELZ2 ZNF764 SERHL2 GADL1 GALK1 GOLPH3 ZNF208 FOXK1 P2RX7 STOX2 PHYKPL USP19 ZSCAN1 AKR7A3 MRPS34 THADA SETD4 MEGF6 RASSF4 CDC7 NUP210 TOX2 TP53BP2 CACNA1H NOL11 SLC18A2 FLNB MS4A4A FMO3 SPATC1L ACTN2 CREB3L2 GCM2 UPB1 SYNE1 TSPEAR PCDHA5 TRIO TRIQK C8orf34 SPEN CYP2D6 DCHS2 ABCB10 CNTNAP3B ANAPC1 LRRK1 CLSTN2 PNLIP ATP8B2 PIGV PTPN14 MED16 NBEA NOS3 KRT13 KDM1A ELAPOR2 KDM4E POPDC2 GPR52 SULT1B1 POLR2A USP1 PRAME CLTC INTS1 FETUB ZNF233 PEX1 CCDC121 KCP PHF20L1 FBXL22 POLR3C OGFOD3 PCDH9 ITPR3 PTPRQ SIGLEC14 TRMT1 GRM8 FEM1A CNTRL CASP6 VCAN SBNO2 PCM1 KCNJ16 CWF19L1 ANGEL2 SPTA1 ACR NTRK3 RNF144A PBX4 DNAAF4 TIMP2 TSPAN2 TTLL13 HECTD3 PCLO NCAPD3 RTTN ITIH5 POLG RRP7A SMO SOCS4 C4orf50 RELCH DEAF1 SEC22A METTL21A NEK10 GNS PRKCQ STRC SCFD2 BOC MTHFD2L TBR1 FOS COX18 TICRR ZNF142 BMP1 OSBPL9 SZT2 SI STK24 NECTIN1 SLC17A4 GASK1B TLL1 NCKAP1L MAP4K5 MVD FAT4 KLHL40 NEUROD4 WFS1 DNAH12 TAMM41 FN3KRP DNAH7 WDR54 ANKLE1 ATP1A3 RDH13 B4GALNT1 AGAP5 ZMIZ1 HUS1 ACTRT1 SLC12A4 SMAD3 BRAT1 ATP13A2 KCNJ12 ZC3H13 FAM13B FAM227A ZGRF1 IQGAP3 LAMA4 ZNF845 VMA21 BLM MYO5B SEC14L1 TONSL SLC30A10 RET TBC1D10B NOMO2 KIF18B FBLIM1 WDPCP VPS13A PCNX3 NUP93 PLAGL2 HNRNPUL1 MED13 SAA1 EVPL TMEM25 PCDHA10 SIPA1L2 TUBB6 TOR4A FCSK COX15 FKBP9 SMURF2 TMCO1 TRAP1 MMP17 NT5C1A AOC2 CLTCL1 STK11IP VPS45 HERC1 COL11A2 SMYD2 MYO5C HFM1 TMEM63A GUSB ADAM11 DUOX2 MSR1 FZD7 SARDH H4C7 DMGDH DOP1B SPDL1 MED13L FGL1 TAAR9 RGL3 RITA1 TRMT13 CCDC110 SLC35B2 IP6K2 WDR25 ZNG1A SMARCAL1 ARHGAP19 SPIRE2 KIAA1217 LRRFIP2 APBA3 TGM2 MED12L HTRA3 TKFC TMED5 GPN2 THSD7B CDC25B POU2F1 NRXN1 GTPBP10 TBL3 MTHFS VWA1 NPIPA2 DAP ITSN2 DNAJC13 IGSF9B MYO1A SLC7A5 SLC22A8 GIPC3 PEPD FGD1 OSBPL10 CHAT DIXDC1 RICTOR PCDHGA2 SPAG16 CEP72 GRAP UEVLD TLE3 SPSB2 CAMSAP3 GAA RIN3 RIPK4 NSF CD9 UNC5C DRD5 KIF15 EPHA5 MGAM UNC5B CCDC89 ZNF425 PKD1 PUS7L EMP2 SLC22A11 FLG IFT70B ABCA13 DGAT2 GET1 RPS6KA3 ATP7B CARMIL3 KCNJ1 ECHDC2 NDUFS7 VIM HSDL2 AIFM3 ARPC1B EXTL3 ATOH7 NLN EHBP1L1 EPHA6 TELO2 RPS6KA1 HABP2 DOCK6 RGS5 EPPK1 POLR2J2 PGBD1 FASN DDX10 C6orf62 MORC1 DCPS RTKN2 C1QTNF9 NPTX1 HSPA12A ABCA4 PKM BTBD16 SSTR1 SLC9A3 ATXN3L STXBP2 GATA4 ECH1 ALOX12 MAP3K4 PATJ ETFA PLEKHH1 SHISA3 NFYA HOXA4 EIF2B2 NAA40 TFF3 DARS2 MYT1 ANKIB1 ERRFI1 TRPM2 KLHL25 TRAIP ANGPTL2 PRMT9 SUN3 DMTF1 ARID3B MTSS2 PFKFB1 OR5T2 CFAP57 DNAJC17 FBXO9 COG2 ANKS3 SLC35F4 NIPBL SSUH2 SLC37A3 SLC25A35 CYP2C19 PLEKHO2 ZNF283 PIGZ PAPLN HHIPL1 FUBP1 DNAH10 MORN1 ATP9B SMIM45 ATP2C2 CPLX3 GBF1 CPLANE1 DNAH2 ABCF1 SWI5 ORC6 NKX2-4 CLDN14 SCRIB FRMPD2 RDX LRP2 SCRT2 GRIN3A IQCE GAPDH CHRNA10 TARBP1 PSG5 RAB3C PTPRB EEF2 TIMP1 ENPEP POGLUT2 TMEM168 TBXA2R P3H3 ALG5 SCN1A TCF12 OCA2 CAMLG CDH23 PBX2 NSUN3 KCTD1 PAG1 TTR MACROD1 KRTAP2-1 EMSY ADCY4 MRPL28 PRTG SMAD5 NPAT CORO7 PTPRA MYH15 KCNB2 PRIM2 DHX16 SLC15A3 FGF2 ERCC6L GTF2H4 ADAMTS3 MCTP1 GCDH BAALC IQSEC3 SNX32 CYP3A43 PIGS SMG8 COL8A2 RIDA KCNH2 PSMB2 ATP4A L3MBTL4 OR2J2 TTLL6 PTCD1 PKHD1L1 HMGCS2 GPR37 PLCG2 SLK UNC13B MEGF11 GART SOS1 TMPRSS15 ZSWIM4 CNNM4 TUB CYP26A1 ELF5 PAH FAM149B1 ADGRF1 SEC24C RMND5B RSPO4 NWD2 QNG1 FMO2 PTK2B FUT7 PACC1 TOR3A TUBA3E ENTPD2 RCBTB1 AADAT ENKD1 ANKRD31 DYNC2H1 SPTBN4 MYO1C SOHLH1 TG PDCD4 PAFAH1B1 ASB15 KIF14 STK31 WWOX DAPK1 SEMA6A AMDHD2 CYB5D1 TULP4 MAP3K9 EYA1 TRIM24 NELL2 NDUFS1 A2ML1 ZNF200 FNIP2 AASS ARSG PTK7 SMC1B ABLIM1 RPH3A LITAF ST7L GPAT3 ZNF544 FDPS SIPA1L3 BCAR3 SORD SERPINF1 KLHL41 PIR MRC2 SYCP1 PITX3 NAV1 SLC35F3 SLC6A19 SGCB CCDC146 HECTD1 SDK2 AHCY CTSW ASTN1 FOXD4L6 MOCOS MELTF GPD1 CPA5 SSNA1 NOTCH1 GOLGA6D OSBPL1A DAP3 SGIP1 RHPN2 HNRNPR ADGRG7 CPNE3 FGFR3 LAMC1 AGL VLDLR NPHP4 SLC38A8 PFKL IBTK GLB1L2 RINT1 TRIM36 SLC2A12 LMAN2L PLCXD2 ECE1 SLFN12L MIGA2 DGKB KLHL21 ZFYVE16 PLXNA4 SLC26A4 USH2A ZDHHC16 MOK CYP4F2 ZNF703 SEC14L6 LRRTM1 SYT12 NUP62 TSPAN4 ARK2N CLASP1 LILRA1 THNSL1 KLHL26 TECR ABCB9 PLA2G4F LYST HYCC2 HTT YDJC PTPRS URI1 HSPG2 SGCZ WWP2 RPN2 LMTK1 WDR11 IFT56 MINDY4 BLACAT1 ECPAS THOC6 FCGBP CDAN1 IQUB CRYL1 EIF2B4 ZNF268 PRSS58 COL4A1 ADPRHL1 RASA4B LRP8 SLC12A7 HGH1 AFG3L2 CEP192 ACAA2 PYGM KIAA0930 ADAMTSL4 STOML1 PPP1R37 MFN2 FERRY3 OBSCN NUDT6 CDC42BPB NWD1 VWA8 ADAMTS14 SH2D6 KRT24 WIPI1 CYP4A11 PSMD9 ATAD2B HS1BP3 KRT75 MBTPS1 SLC12A6 P3H2 PTPA CP OSBPL2 OPN1SW TMEM174 HSPA1L ATP2B1 ZSCAN12 GNPDA1 PLA2G2A CEP170 EML6 KLK13 GSE1 GNPTG SMAD1 RCC1L ATCAY PHF1 KRTAP2-4 CNTNAP1 SLC10A5 ALDH3B1 CRYBA4 ZNF354C EXOC3 DNAH17 NOL10 THPO PFN4 CHD7 SPRED2 NXPE3 EPB41L4A ZNF785 FFAR2 EPAS1 IL22RA1 HERC2 UNC80 PCDHA6 MYBPC1 RDH16 KCTD12 APOLD1 PKN1 CUBN MIPEP SCARF2 B3GNT7 GSG1L PIP4K2A LENG8 PRRG3 CNTN4 NIPSNAP3B CACNA1E DNAH14 LRRC75B CIDEC P2RX3 C2orf76 ENPP2 TTN PFKFB4 ADA EEFSEC MCCC1 SYNDIG1 SGSM1 MYH4 KRT83 NFKBIZ RAD9B DPYSL5 TAS2R10 PCDH15 FAM86B1 BRME1 ITPR2 ZNF26 ATM GMPPB RFK ITPRIPL1 ICAM1 CSGALNACT1 ZNF285 APCDD1 CDHR1 LBR PCDHGA6 GAMT HSF1 MAPK1 SPATS2 OR5AK2 NUBP1 MMUT DDHD2 NUCLEOLIN KCNQ1 PRSS16 MYO1F SHOX2 SYNE2 SPON1 RASGRF2 PCDHGA3 PIWIL2 FOXJ3 RUBCN TENM4 COL9A2 SMC2 OLFM3 NSD2 PPA2 KRT26 ALPK3 PRDM11 RYR3 AGTR2 ARR3 TAS1R1 PDZD7 TESC LACTBL1 TUBAL3 LAMA5 HYDIN RHNO1 SLC22A2 DACH1 TTC39B KLF7 SORL1 RLIG1 DDX55 MCM5 FSIP2 ABCA10 ALDH3B2 RRH ADRA1A AP1G2 NAPRT NKX3-2 DLG5 LHX2 ZFP28 NFASC LCP2 POTEF COQ8A TSGA13 HPS3 PSMD7 IFT54 ACBD6 DPP7 FAM151B BARHL1 FPGT SACS AQP8 NGLY1 RPE65 CSMD3 SLC6A18 B3GALT1 POFUT3 SEMA3A RTN4RL1 CLSTN3 ARHGEF5 TPO SYMPK PAK1IP1 GABRP CUEDC1 TLE2 CAV1 MRPL3 TRPS1 TNIP1 GCN1 TRIM71 ARSI P2RX6 GNAS SBF1 FAT1 VPS35L IVNS1ABP ITGB4 ABR SMG6 CCR9 MAPRE1 SDR42E2 TMPRSS3 OTOGL CFAP299 KDM5B TLN2 ADAM7 LCA5 DEPDC4 RIC1 APOM NBAS SLC5A2 ALMS1 UBN2 DNHD1 DPY19L4 KCTD15 ZNF490 EHD1 ZER1 CREBBP STING1 CCDC62 KIF26B DUS1L CHTF18 SNUPN HEXB OR10A4 SOX3 OTOF TADA1 IKBIP NDNF PTPRO TOGARAM1 TKTL2 MEGF10 MGA RANBP17 EBAG9 PELI2 ZMYM4 UTP4 WNT8B MTG2 CYP2A13 SPATA20 ATP7A TMEM68 GIPR CCT6B ADGRE3 FKBP6 KRT15 TNKS ALS2CL MORN2 LINGO1 UBXN6 PARP3 ARHGEF7 MYOM2 ACADM TAPT1 DMRTA2 SIX2 TPSD1 IPO11 PPEF2 DCTPP1 MPDZ ZPLD1 LTBP4 TMEM245 ADD2 MYO10 CSN1S1 CLDN19 ZFR2 PDYN AATF ARMC9 TPM1 EPB41L3 KCNA3 LLGL1 FAM186A FAM47E RAG2 SMAD9 KAZALD1 RSPO1 ELL AMOTL2 AMPD3 TLR4 ASAH2 ZNF599 CHSY1 OR8K5 DDX43 CILP CERKL SNX13 CLDN7 TNN PGM2 LMX1A PPHLN1 LIM2 PHTF1 MYLK GRM1 COL5A2 SETD9 ISYNA1 SHANK1 ORMDL1 RPP25 SYT15B CACNG5 NEFM REEP6 RXFP2 SHROOM2 DLC1 COMTD1 DPYD ACP3 ECT2L CLCA4 MSH3 AKR1C1 DYNC1H1 CD276 SDK1 GPATCH8 STAB2 NBPF26 POLE PDAP1 CFAP65 SELENBP1 DOCK4 DNTTIP1 GIMAP5 SNAP23 DSCAML1 TARDBP ZNF790 GNAI1 MST1R COPG1 ITGA9 MYO3A FNDC7 ARMCX6 NUP160 IL5RA IL17REL AGBL3 ZP4 ABCD4 PHB1 NR1D1 GATA5 TMEM175 CHI3L1 NEK9 SERPINI1 NLRX1 ME1 GOSR2 ADD1 MMP19 RBM19 SLCO3A1 ZNF169 GK2 SLC7A2 GPR45 TXNRD2 FNDC3B ANKZF1 DES OTP NR2F6 SPATA7 TP53I11 SOX30 KCNV2 KBTBD12 CEBPZ FGFRL1 VPS13D NOTCH3 ABL2 FERMT1 RASA4 ROS1 CC2D2B NEB TEKT3 MSRB1 THAP4 CNGB1 EEF2K IYD DDX47 ARHGEF15 BDKRB1 CIMIP2A THBS4 NDUFV1 SGSH DAG1 TMEM64 VPS13C KCNN3 RAD54B SLC12A3 ARHGAP4 VXN WRNIP1 SAMM50 VPS33A WDR59 UBXN2B SRRM2 TREML1 LIN37 TFCP2 GSX1 RYR1 TP53I3 CNTLN CHD3 ARHGAP23 RPL18 KRT2 NRAP GORASP2 COL6A5 GLI2 PCDHGA5 ATP8A2 RELN CYBA ADAMTSL1 GARIN1B POMGNT1 CHD2 PSG1 NBPF11 NOS1AP CLDN6 SLCO1B1 CASP9 SULT1E1 MICAL2 SNX31 STEAP4 PRSS48 RGP1 THBS3 MASP2 LIFR GUCY1A2 CDH24 CYFIP2 UGT2B7 RNF103 CRHR2 ACTN1 CSTF2 MYH7 WASHC5 ZDHHC23 LRRC55 APPL2 PDLIM5 FOXC2 AARS2 OLFML2A SETBP1 RNF207 KCNA7 CHD8 SLC25A24 MYO5A HRNR NLRC5 BPTF CPT2 PLEKHG2 ZNF415 SLC35D1 MALT1 MUC5B SYNJ2 PPP1R12B PTPRH GFM1 OSBPL5 NSUN6 REXO1 RBM11 HSPA12B BIN1 HYAL2 PNPLA4 NDUFAF1 HDHD2 LAMA2 PIEZO1 ALKBH8 BBS12 HEMK2 CYYR1 TBX21 TYR IGF1 WDR43 UTRN SEC31B SYCP2 PDE6B ECHS1 LHFPL5 AOPEP DFFA CAPN12 ZNF789 STXBP5L PLBD1 FAM13C ABCA12 CHD1L CELSR1 AKR1C4 MYCN PPP6R2 ELOVL2 GPRC5B MYH8 VPS4A PCDHB2 SERGEF RAP1GAP PAX5 GRK3 ALKBH5 CDK13 RBM48 MOCS1 HACL1 CEP131 FZR1 RAB34 COL6A3 ENO3 SHROOM3 NFKBIE ELL2 LOXL2 C3AR1 OGFOD2 BRPF3 AKR1B1 THBS2 CUL7 TBXT MVK RAB3IP APOBEC3G PCSK4 RECQL4 ABCA3 NRCAM CREB3L3 AWAT1 DERA HINT3 PDPR ADAMTS6 DNAJB9 CORO2A PLEKHA5 KIF21B PKD2L2 ACAT1 BET1L RAPGEF4 SAMD4A OPA1 GZMA NPTXR VPS13B RADIL G2E3 TENT5B PITPNM3 FRAS1 MAPK12 ITGA4 FANCD2 ACE GDPD1 CA11 HACE1 FOXL1 GLB1 HEATR5A TBC1D4 SOX11 OR1E1 TRIM46 PSEN2 ANKRD35 AKAP8L KCNH6 DAB2IP WWC3 TUBGCP5 UQCRQ CPD B4GALT5 NPPA PRDM1 ACOT8 MKNK2 NLE1 DNAAF2 NUP133 SYNDIG1L ZCCHC7 GALNT8 TYRO3 BMP2K RINL PLCZ1 GIPC2 ROBO4 DTNBP1 HTR1D CYP2C9 MAPK8IP2 FBLN1 MTFP1 COL24A1 BSCL2 PLEKHA6 S1PR3 TWF1 MYH2 NEK6 AKR1C3 KCNG2 GDF3 CAT BIN3 ENPP3 SCIMP PLEKHM2 NTN1 INTS8 ZNF438 HOOK1 NUP155 DOCK9 FBN1 SCX PLA1A SMPD1 PPP6R3 TOP2A CAPN14 TTYH2 DRD3 C2CD3 TEK LAMB2 EDC4 UHMK1 EYS PPP1R3E OR10R2 SVEP1 SLC1A7 KY DNAH1 RRBP1 TTC34 GYS1 PC MPZL2 ITPR1 NF1 TRAPPC12 NAALADL1 APOF ANKS6 MYCBP2 BAZ2B PTPDC1 PRKCA LIMD1 KCNN2 VWA7 CD109 MYO1E GPER1 SLC22A13 ANO9 ASMT STK38L PKHD1 FER1L6 ARID1B WDFY3 CC2D1B NR6A1 ASB9 VAT1 TDRD6 KRT36 R3HCC1L AGFG2 CSF2RB MYLK2 ALDH3A1 SUCO MYBPC3 ZNF600 SLIT1 PCDH11X PPFIBP2 RASSF10 ZNF276 VKORC1L1 A4GNT LAMA3 PHETA2 DDX25 ZNF692 FBXL14 ROR2 SULF1 PLCE1 AP1G1 CTSB SEC13 TEAD4 DLG1 DHX29 ST6GAL2 PRL TLR10 ZNF66 RPS6KC1 MYO7A GSDME TMEM134 TTC28 ABCC9 PUM3 MAPK7 EARS2 PPP1CA PHPT1 TLL2 BCHE NCKIPSD HEATR1 PLEKHB1 FLNC BDH2 HSFX2 ADGRL1 ARL11 BPIFB3 HSBP1 MRPL12 MFSD12 CNTN5 OVCA2 CCT4 M1AP ORC3 SNX25 LPXN RIMBP3B MTCL1 PRELID3A STRIP2 KIF6 GSTK1 ABCA5 SEMA3E EPB41L2 PPIF ATN1 WDR18 BCL9L TMC1 ACCS GLYR1 NCCRP1 MFSD11 CPZ NEK8 TYW5 EPM2A MEIG1 IMMP1L FERMT2 SDR9C7 TBC1D17 PRC1 LRRC8B ANXA13 SLC26A9 TNR LAMC3 ATP8B1 CDC73 CLDN20 WNK1 SEMA4B TMDD1 PJVK TTYH3 METTL18 TAS1R2 SLC7A10 IRX6 NEURL4 CFTR NPRL2 PRSS27 CRYGN GRHL1 SMARCA4 SCN1B TENM3 POTEJ POSTN HOXD3 PMS2 MCTP2 MST1 GATA3 OR4N4C CALHM1 ZNF677 TMEM131L PLEKHA7 CARNMT1 MCCC2 ENOSF1 COL7A1 ABCF3 TMEM94 EFCAB8 NMT2 HIF1A ADCY5 NSMCE2 ERC1 ABCB6 FRYL CTTNBP2 USP36 DNMT3A DEPDC7 SERPINB7 CEP250 BMP8B MYH6 MED10 GSN FHIP1B PALB2 KIF2B SLC4A9 POLR2B UNC5A EPN3 CACNA1B RAPGEF1 NR4A2 SCIN CSH2 ZNF609 BTAF1 KCNJ10 R3HCC1 ATP10D METTL2B IGFN1 CDT1 RAB11FIP1 AUTS2 GPLD1 TTI1 SPTBN1 HRH2 NOBOX OAZ1 VSTM5 MED23 SLC8B1 SLC30A5 LAMB1 MSRA SERPINA3 TNPO3 ADA2 PLXNA3 PKN3 ADAMTS8 CES2 CRISP2 ARHGAP42 TNS3 TMEM191C TMEM132A LRPPRC SMG1 SAP30BP CRTAP FRMD4B XPO5 GPR82 CDCP2 ATP2A1 JAK1 SIAE ANGPTL4 NRXN3 STC2 ACADS H4C13 SPDYE3 TFAP2E ATP6V0A2 IST1 TMOD3 IRAK4 MRM2 FANCA FBN2 OR2A25 ADAMTS1 GALT SLC45A1 MGAM2 NSUN4 SHANK3 NUDT14 DOT1L CDC42EP4 NDRG1 P4HA2 ACAD11 MACF1 POTEE DYNLT5 CAPN3 SPTBN5 NEMF SF3B1 RIMBP3C TMEM184B GPANK1 BICDL2 KRT34 ZNF586 CYP4F12 GRHPR EPHA8 ANO1 GAPVD1 TCAIM ADAMTS16 ZNF467 NEK3 ATF3 DOCK10 FRMD8 ORC4 ZNF280A ZNF84 PKDCC ST8SIA5 AKAP13 MX1 AGTR1 PAPOLG TFPT THOC2 COL6A2 HSPA8 RNF167 SETD5 TMEM120A WLS BCAS3 ERCC6L2 CRY1 SMC4 PLEKHG5 DIPK2B TTLL9 FBN3 FAT2 POLI CLEC18C OSCP1 LDLRAD3 LIPT2 TINAG FAH NPHS1 TMEM109 AGR3 PANK1 DBN1 TSKU KDR TANC1 CAD FOXN1 CERK DYRK1B SLC25A3 ANAPC2 TMBIM4 SGSM2 CDKN1B GPR21 ARHGAP17 TRPV3 DRAP1 LANCL2 ITGB6 ANGPTL3 SCN7A DNAJC1 DIS3L ABHD1 NUP107 ZFYVE26 TBX15 ACTL7B PKD2L1 MTMR9 PCF11 ADGRA3 RBSN SLC22A14 FOXR2 SHANK2 TLN1 DFFB PRRC2B TRIM72 KRT71 MYO18A DLGAP1 SP7 TCAF2 LAMTOR5 SEC22B RAP1GAP2 NCOR1 TCHH SIAH3 CHD4 KCTD20 GLT8D2 MYBBP1A USP48 TMIE ZNF638 ANAPC16 MAP7D1 ITPKA KLKB1 ARHGAP26 FHL3 OR56B2 OSBP2 FOXP2 FLT3 FBP2 PCNX1 BBS7 COA3 FCHO1 OR2Z1 IL33R ENTPD4 PLXDC2 DHX58 EYA4 SCAP SERAC1 EPCAM TOP3B FAM111B TMED3 NYAP2 OTOG SLC25A23 TNS4 RTEL1 MRAP2 TRPC7 D2HGDH CD248 UQCRFS1 NALCN SLC9A4 SLC35G6 SYNM PXDN FAXDC2 HS6ST2 NFE2L1 SAP130 CC2D1A B3GALT5 SCUBE2 PRR30 PEAR1 BIRC6 IRF4 POLA1 MUC4 JAK3 FANCI TMPRSS7 EGFLAM AFAP1L1 GMDS ADSL UBE2L6 RNF224 KLHDC8A LRCH3 IMPDH2 ANAPC13 ITIH2 CFAP46 METTL1 FOXO3 PCID2 A2M RREB1 CHD9 CRISPLD2 FARP1 KIF24 CA14 CARS1 TBX2 SERPINH1 INSRR ADH7 GOLGA4 CLIC6 ZBTB41 SLC6A5 UNG SCARF1 MGAT5 CLCN2 CHPF CD274 KLF8 KRT4 DIDO1 TRMT9B TECTB TMEM236 CCDC178 UNC13D ADRB2 FRZB ARMC3 SERPIND1 DAO CRYBG2 BCAS2 FLCN FBXO42 MEP1A PCDHGA10 ACO2 INTS11 RALGAPA2 HEG1 SLC24A5 HMCN1 SPTLC1 COL5A1 FAM120C MBP SDCCAG8 CFAP61 CLCF1 OS9 RPGRIP1L IFT52 IVD PCNT SLC39A14 ATOH1 SULT6B1 SNAI3 CACNA1I NUTM2F CEACAM16 GTPBP1 DLGAP4 IRS4 YTHDC2 COG1 MTMR3 ZFAND2A HSPA6 LRRC45 PI4KA GCAT FOCAD CKMT2 LAP3 TPP1 NID2 CFAP298 DCHS1 ADGRD1 AREL1 APBB2 C1QTNF12 FOXD3 BCAT1 ABRAXAS1 HOXC5 SPECC1 ARVCF LINGO4 SNTG2 ANO5 OPTN EP400 ZNF674 ADAMTSL3 DHCR24 UBR4 ZIC2 PCSK5 CDH20 NHP2 WDR55 UBC TLE6 PRKAR1B SLC25A13 MTNAP1 TLX2 KRTAP6-1 ZBTB10 CYP11A1 ZNF714 EIF2A COL28A1 SVIL MX2 NAV2 P2RY4 SPEF2 CEP170B DEGS1 TMPRSS9 MICU3 CNGA2 FYB2 SPAM1 PRP4K ETV7 SNX27 LONP2 SGSM3 QDPR KNSTRN MCM2 NDUFB3 MMP1 PROM1 HDAC7 ZBED6 ENDOD1 B4GALT7 GALC SCN11A OR1S1 PYROXD2 SLC38A6 NEK1 DLEC1 ALG2 MGAT5B SLX1A ZNF25 ANAPC5 GANC DOCK7 SEMA5A EGR1 ASPA DMRT3 CAPN5 TTC27 DNAH5 PGRMC2 DPP6 PGM2L1 PRIMPOL BAIAP2 PKP4 TSHR NDUFA9 MUC16 FAM120A OTUD6B ABCC10 ATF7IP2 WDR87 AGRN WDR12 RIC8A FAABTP ZFHX4 PPL ATP2B3 DHH C5AR1 LRRC39 MARK3 FLII ATP10A FBH1 TSC2 DENND4A SEL1L CORIN DHX34 FUS CYP2C18 MECR MMADHC GPAA1 SH3D19

Column: 41525_2025_520_MOESM2_ESM.xlsx-Supplementary_Data_3-Unnamed_2
Genes (111): PIGV MVK MGAT5 ACTN2 COL6A3 OSBPL9 MYO7A CRPPA ZFYVE26 MTG2 MYBPC1 TMCO1 FREM1 DST CUL7 ARID1B COL5A2 BPTF PIGS NFE2L1 TMEM94 NSD2 FGFRL1 CSGALNACT1 YTHDC2 POR ALMS1 SPRED2 NALCN NEK8 OTUD6B ACSF3 GNAI1 MED13L SMAD3 SYNE1 RYR1 CFTR CRTAP TNPO3 SMARCA4 RMP64 DOK7 GCDH VMA21 EIF2B4 P4HB LAMA2 MYOZ2 SDCCAG8 MEGF10 GAN MYH2 ECHS1 KIF7 PAH ATAD1 TCF12 COL5A1 COL11A2 ANO5 IDUA RPGRIP1L ROR2 SARDH ATP7B TTC21B ABCC9 FRYL GNPTG RBM8A SPRED1 GOSR2 GRIA2 SERAC1 SPTBN4 CYP7B1 ABCA4 FBN2 TPM3 GSX1 ARMC9 POLE HSPG2 IFIH1 AFG2A SULT2A1 FLNB DNMT3A HERC1 DPP6 KIAA0586 SERPINH1 ABL2 ALPK3 TGDS TONSL SACS MFN2 CPLANE1 SETD5 PCNT TRIO DEGS1 NSMCE2 FAM111B FBN1 SCN4A LAMB2 ATP1A3 B4GALNT1
